Paper: PMC2137937
Gene lists read by software from the paper's tables and supplementary files (Rummagene). Names were converted to human gene symbols, whatever the organism studied; row order is not kept.

Column: pone.0001361.s001.doc-0-Gene_according_to_the_human_obesity_gene_map_2005_update
Caption: listed in the Database to harbour mutations leading to monogenic forms of obesity. In **Table S1**  Analyses of obesity candidate genes (according to the human obesity gene map: the 2005 update: Rankinen et al., 2006) in the GWA approach(0.16 MB DOC)  Click here for additional data file
Genes (7): ACE ACP1 ADIPOQ ADRB2 ADRB3 AGRP APOA4

Column: pone.0001361.s001.doc-1-APOB
Genes (6): CYP11B2 ESR1 FABP2 FOXC2 GNB3 IL6

Column: pone.0001361.s001.doc-2-IL6R
Genes (7): INS IRS1 LDLR LIPC LIPE LMNA LPL

Column: pone.0001361.s001.doc-3-MC3R
Genes (9): MC4R NPY NR0B2 NR3C1 NTRK2 PCSK1 PLIN1 POMC PPARA

Column: pone.0001361.s001.doc-4-PPARD
Genes (9): PPARG PPARGC1A PTPN1 RETN SIM1 TNF UCP2 UCP3 VDR
